Paper: PMC12773650
Gene lists read by software from the paper's tables and supplementary files (Rummagene). Names were converted to human gene symbols, whatever the organism studied; row order is not kept.

Column: ALL-81-109-s001.docx-4-Antigen
Genes (17): CD80, CX3CR1, CD2, CD81, CD5, NCAM1, CD69, CD19, CD86, PTPRC, CD40, CD27, CLEC4C, CD274, CD14, IL3RA, IRF7

Column: ALL-81-109-s001.docx-5-Antigen
Genes (8): CD14, CLEC4C, IL3RA, CD19, NCAM1, CXCL10, CD4, TNF

Column: ALL-81-109-s001.docx-6-Antigen
Genes (6): NCAM1, IL3RA, CX3CR1, CLEC4C, CD19, CD14
